Paper: PMC7608641
Source: Rummagene, which extracts columns of genes from supplementary tables. Genes are given as human symbols even where the study used another organism, and not in the table's order.

Column: 41598_2020_Article_75429.nxml--Symbol
Caption: The proteins were extracted and subjected to comparative analysis by **2**  List of proteins that showed significant differences in their myocardial expression levels in WKY and SHRFold change up (+)/down (−)CTL-highHSPA1A/1BALBPKMDESDLSTCKBACOT2CA1CRYABHSPB6OGDHIMMTSDHADLATALDH2ENO3SUCLA2ACADLNDUFA10PDHBMYOZ2PARK7SOD2ATP5H
Genes (23): ACADL, ACOT2, ALB, ALDH2, ATP5PD, CA1, CKB, CRYAB, DES, DLAT, DLST, ENO3, HSPB6, IMMT, MYOZ2, NDUFA10, OGDH, PARK7, PDHB, PKM, SDHA, SOD2, SUCLA2
